Paper: PMC12224850
Gene lists read by software from the paper's tables and supplementary files (Rummagene). Names were converted to human gene symbols, whatever the organism studied; row order is not kept.

Column: 12931_2025_3302_MOESM3_ESM.xlsx-BG2-Phospho_Table_of_quantitati-GeneName
Genes (1865): AAK1 ABCA2 ABCC1 ABCC4 ABCF1 ABI1 ABI2 ABL2 ABLIM1 ABLIM3 ABRAXAS1 ACACA ACD ACIN1 ACLY ACSM2A ACSS2 ACTB ACTL6A ACTR8 ADAM9 ADAR ADCY6 ADCY9 ADD1 ADD3 ADGB ADGRE5 ADGRL2 ADNP ADRM1 AFAP1 AFDN AFF4 AFG2A AGAP1 AGAP3 AGFG1 AHCTF1 AHDC1 AHI1 AHNAK AHNAK2 AJUBA AKAP10 AKAP11 AKAP13 AKAP17A AKAP6 AKNA AKT1 AKT1S1 AKTIP ALB ALDH3A1 ALDH3B1 ALDOA ALG3 ALMS1 ALS2 ANAPC1 ANK3 ANKHD1 ANKIB1 ANKLE2 ANKRD12 ANKRD26 ANKRD35 ANKRD54 ANKS1A ANKS6 ANKZF1 ANLN ANO1 ANO6 ANXA2 AP1AR AP1M2 AP3D1 APC APEH API5 APPL1 AQP5 ARAF ARFGAP2 ARFGEF1 ARFGEF2 ARFGEF3 ARGLU1 ARHGAP1 ARHGAP12 ARHGAP18 ARHGAP21 ARHGAP23 ARHGAP24 ARHGAP27 ARHGAP32 ARHGAP35 ARHGAP39 ARHGAP44 ARHGAP5 ARHGEF11 ARHGEF12 ARHGEF16 ARHGEF17 ARHGEF18 ARHGEF2 ARHGEF28 ARHGEF40 ARHGEF5 ARHGEF6 ARHGEF7 ARID1A ARID1B ARID5B ARK2N ARL6IP4 ARMC2 ARMC9 ARMCX3 ARVCF ASAP1 ASCC3 ASPSCR1 ATAT1 ATF2 ATF7 ATF7IP ATG16L1 ATG9A ATN1 ATP13A3 ATP1A1 ATP2A2 ATP2B4 ATP5F1B ATP6V0A4 ATP8B1 ATRX ATXN1 ATXN2 ATXN2L AUTS2 BABAM1 BACC1 BACH1 BAD BAG3 BAG4 BAG6 BAIAP2 BAIAP2L1 BAIAP3 BAP1 BASP1 BAZ1A BAZ1B BAZ2A BAZ2B BBLN BBX BCAR3 BCAS3 BCKDK BCL11A BCL11B BCL3 BCL9 BCL9L BCLAF1 BCOR BCR BLTP1 BLVRA BNC1 BNIP3L BNIPL BOD1L1 BOLA2 BORCS6 BPTF BRAF BRAP BRD1 BRD3 BRD4 BRF1 BRWD1 BTAF1 BTBD8 BUB3 BUD13 C11orf52 C11orf58 C1R C1orf116 C1orf226 C1orf35 C1orf87 C2CD2L C2CD3 C2CD5 C6orf132 C7orf57 C9orf78 CAAP1 CACNA1B CAMK2A CAMK2D CAMSAP1 CAMSAP2 CAMSAP3 CANX CAP1 CAP2 CAPN2 CAPS CAPSL CARHSP1 CARMIL1 CASC3 CAV1 CBLC CBX1 CBX3 CBX8 CBY1 CC2D1A CC2D2A CCDC102A CCDC120 CCDC125 CCDC13 CCDC137 CCDC14 CCDC149 CCDC157 CCDC17 CCDC187 CCDC33 CCDC61 CCDC66 CCDC74A CCDC78 CCDC85A CCDC86 CCDC88C CCDC9 CCDC9B CCM2 CCNK CCNL1 CCNL2 CCNO CCNT2 CCNY CCNYL1 CCP110 CD2AP CD2BP2 CDC14A CDC20 CDC20B CDC23 CDC42BPB CDC42EP3 CDC42EP4 CDCP1 CDH1 CDH6 CDK1 CDK11A CDK12 CDK13 CDK16 CDK18 CDK20 CDK7 CDKN1A CDKN1B CDKN2AIP CDS1 CDS2 CDYL CELSR1 CENPA CEP120 CEP126 CEP131 CEP135 CEP162 CEP164 CEP170 CEP170B CEP192 CEP350 CEP41 CEP43 CEP78 CEP83 CEP95 CERT1 CFAP210 CFAP221 CFAP276 CFAP410 CFAP43 CFAP45 CFAP46 CFAP54 CFAP57 CFAP77 CFAP97 CFB CFL1 CFL2 CGN CHAF1B CHAMP1 CHD1 CHD3 CHD4 CHD8 CHD9 CHD9NB CHLSN CHMP2B CHTOP CIAPIN1 CIBAR1 CIC CIMAP1B CIMAP3 CIMIP1 CIMIP5 CIPC CKAP4 CLASP1 CLASP2 CLASRP CLDN12 CLDN3 CLDN4 CLDN7 CLEC16A CLEC1A CLIC6 CLINT1 CLIP1 CLK1 CLK3 CLMN CLN3 CLTC CMTM4 CNKSR1 CNKSR3 CNNM3 CNOT12 CNOT2 CNOT3 COBL COBLL1 COIL COL17A1 COMT COPB1 COPB2 CPLANE1 CPSF7 CRACDL CRIP2 CRK CROCC CROCC2 CRYBG1 CSNK1A1 CSNK1D CSNK1E CSPP1 CTNNA1 CTNNB1 CTNND1 CTR9 CTTN CTTNBP2NL CTU2 CUL4B CUL9 CWC22 CWC25 CXADR CXorf38 CYBRD1 CYFIP1 DAB2IP DAP DAXX DBN1 DBNL DCAF15 DCAF5 DCDC2 DCDC2B DCLK1 DCP1A DDA1 DDB2 DDI2 DDX21 DDX23 DDX24 DDX51 DDX54 DENND1A DENND2C DENND4A DENND4C DEUP1 DHCR7 DHX29 DHX57 DHX8 DIDO1 DIP2B DIS3 DKC1 DLG5 DLGAP4 DMAP1 DMD DMRTA1 DMTN DMWD DNAAF2 DNAAF8 DNAH5 DNAI4 DNPH1 DOCK4 DOCK6 DOCK7 DPF2 DPM1 DPYSL2 DPYSL3 DRC4 DSG2 DSN1 DSP DSTN DSTYK DTD1 DTHD1 DTNA DTX2 DUOX1 DUOXA1 DYNC1H1 DYNC1I2 DYNC1LI1 DYNC1LI2 DYNC2I1 DYNLT4 DYRK1A DYRK2 EDC3 EEF1D EEF2 EEF2K EEIG1 EFCAB6 EFHB EFHD2 EFNB1 EFS EHBP1L1 EIF2A EIF2B5 EIF2S2 EIF3A EIF3B EIF3CL EIF3J EIF4B EIF4ENIF1 EIF4G1 EIF4G2 EIF4G3 EIF5B ELF1 ELF4 ELFN2 ELK3 ELOA EMD EML3 EML4 EMSY ENAH ENSA EP400 EPB41 EPB41L1 EPB41L2 EPB41L3 EPB41L4A EPHA2 EPHB4 EPPK1 EPRS1 EPS15L1 EPS8 EPS8L1 EPS8L2 ERBB2 ERBB3 ERBIN ERC1 ERCC5 ERCC6 ERF ERICH3 ERICH5 ERMP1 ESS2 ESYT1 ETV3 ETV6 EVA1A EVPL EXOC1 EXOC7 EYA1 EYA4 EZH2 EZR F11R FAM117B FAM120A FAM133A FAM135B FAM13A FAM13B FAM149A FAM161B FAM193A FAM53B FAM53C FAM76B FANK1 FARP1 FASN FBXL2 FBXL20 FBXO16 FBXO6 FBXW9 FCHO2 FHDC1 FILIP1 FIP1L1 FKBP15 FKBP4 FLCN FLII FLNA FLOT1 FLVCR1 FLYWCH2 FMNL2 FNBP1 FNBP1L FNBP4 FNDC3A FNDC3B FNTA FOXA1 FOXK1 FOXK2 FOXO3 FRK FRMD4A FRMD8 FRMPD2 FRYL FTH1 FXR2 FXYD3 FYTTD1 FZD3 FZD6 G3BP1 G3BP2 GABPA GAPDH GAPVD1 GART GAS2L2 GATAD2A GATAD2B GBF1 GDI2 GFPT1 GGA3 GIGYF2 GIPC1 GMIP GMPR2 GMPS GNG12 GNL3L GOLGA4 GPATCH8 GPBP1 GPBP1L1 GPR61 GPRC5C GPRIN1 GPS1 GRAMD1A GRHL2 GRHL3 GRIP1 GSE1 GSK3A GSTA1 GTF2F1 GTF2I GTF3C1 GTF3C2 GTF3C3 GTF3C4 GTPBP4 H1-0 H1-10 H1-2 H1-3 H1-4 H1-5 H2AX H3C1 HARS2 HAUS6 HCAR3 HCFC1 HCLS1 HDAC7 HDGF HDGFL2 HDLBP HEATR5B HECTD1 HECTD4 HECW2 HELZ2 HEXIM2 HID1 HIPK1 HIRIP3 HIVEP1 HMG20A HMGA1 HMGA2 HMGN1 HMGN3 HMGXB4 HNRNPA1 HNRNPA2B1 HNRNPA3 HNRNPC HNRNPD HNRNPH1 HNRNPK HNRNPM HNRNPU HNRNPUL2 HOXB6 HP1BP3 HPS5 HSD17B4 HSF1 HSP90AA1 HSP90AB1 HSPA1A HSPB1 HSPD1 HSPH1 HTATSF1 HTT HUWE1 HYCC2 HYLS1 IFI16 IFT140 IFT38 IFT43 IFT46 IFT52 IFT54 IFT74 IFT88 IGF2BP2 IGF2R IGSF9 IKBKB IL1RAP ILF3 INAVA INPP4B INPP5E INTS1 INTS12 INTU IQCC IQCE IQGAP1 IRAK1BP1 IRF2BP1 IRF2BP2 IRF2BPL IRS2 IRX5 ISCU ITGB4 ITPKB ITPR1 ITPR3 ITPRID2 ITSN2 IWS1 JHY JMJD1C JMY JPT2 JSRP1 JUN JUNB JUP KALRN KANK1 KANSL1 KAT7 KATNIP KAZN KCNC4 KCTD12 KDF1 KDM1A KDM1B KDM2A KDM2B KDM3B KDM5A KHDRBS1 KHSRP KIAA0753 KIAA0930 KIAA1217 KIAA1671 KIAA2012 KIDINS220 KIF13A KIF13B KIF19 KIF1B KIF1C KIF21A KIF24 KIF3B KIF5B KIFBP KIZ KLC1 KLC2 KLC3 KLC4 KLF3 KLK11 KLRG2 KMT2A KMT2B KMT2C KMT2D KPNA3 KPNA6 KRI1 KRR1 KRT13 KRT14 KRT15 KRT16 KRT17 KRT18 KRT19 KRT23 KRT4 KRT5 KRT6A KRT6B KRT7 KRT77 KRT8 KSR1 KTN1 LAD1 LAMTOR1 LARP1 LARP1B LARP4 LARP4B LARP7 LASP1 LATS1 LBR LCA5 LCA5L LCK LCOR LDB1 LDLRAP1 LEMD2 LEMD3 LEO1 LIG3 LIMA1 LIMCH1 LIMD1 LIMK2 LLGL2 LMNA LMNB1 LMNB2 LMO7 LMTK2 LPAR3 LRATD2 LRCH4 LRIG1 LRIT3 LRRC34 LRRC41 LRRC56 LRRC71 LRRFIP1 LRRFIP2 LRWD1 LSM12 LSM14A LSP1 LSR LUC7L2 LUZP1 LYN LYSMD2 MACF1 MACO1 MACROH2A1 MACROH2A2 MADD MAGED2 MAGI1 MAGI3 MAGIX MAP1A MAP1B MAP1S MAP2 MAP2K2 MAP2K6 MAP3K1 MAP3K11 MAP3K13 MAP3K20 MAP3K3 MAP3K5 MAP3K7 MAP4 MAP4K4 MAP7 MAP7D1 MAP7D2 MAP9 MAPK8IP3 MAPKAP1 MAPKBP1 MAPRE3 MARCKS MARCKSL1 MARF1 MARK1 MARK2 MARK3 MARVELD2 MAST2 MAST3 MAST4 MATR3 MAVS MBD6 MCC MCM2 MCMBP MDC1 MDH1 MECOM MECP2 MED1 MED24 MEF2A MEF2D MEPCE MET METTL3 MFF MFSD6 MGA MGMT MIA2 MICAL3 MICALL1 MICALL2 MID1 MIDEAS MIEF1 MIGA2 MINDY1 MINDY4 MINK1 MIOS MISP MISP3 MKI67 MKS1 MLF1 MLF2 MLLT1 MOB1B MON2 MPDZ MPRIP MPZL2 MRGBP MRPL22 MSL3 MSLN MTA1 MTCL2 MTDH MTFR1L MTMR1 MTMR12 MTMR2 MTSS2 MTUS1 MUC1 MUC13 MVB12A MVP MYBBP1A MYBPC2 MYCBP2 MYEF2 MYH10 MYH11 MYH9 MYLK MYO15B MYO18A MYO1C MYO5A MYO9B MYOF N4BP1 NAA30 NADK NAGK NAP1L4 NAV2 NBEAL2 NBN NCBP3 NCK2 NCKAP5L NCKIPSD NCOA2 NCOA3 NCOA5 NCOA7 NCOR1 NCOR2 NDE1 NDRG1 NDRG2 NEBL NECTIN4 NEDD1 NEDD4L NEK1 NEK10 NEK4 NEK5 NEK9 NELFA NELFE NF1 NFATC2 NFIC NFIX NFKB1 NFRKB NHERF1 NHS NHSL1 NHSL3 NIBAN2 NIPBL NKAP NKTR NMD3 NME2 NMT1 NOC2L NOLC1 NOP2 NOP56 NOPCHAP1 NOS1AP NOTCH2 NPDC1 NPHP4 NPM1 NQO1 NR2C2 NR3C1 NR3C2 NRBP1 NRDC NUCKS1 NUCLEOLIN NUFIP2 NUMA1 NUMB NUP107 NUP153 NUP188 NUP210 NUP214 NUP35 NUP50 NUP88 NUP93 NUP98 OCIAD1 OCLN ODAD1 ODAD3 ODAD4 OFD1 OGFR OIP5 OPTN OSBPL11 OSBPL3 OSBPL5 OSBPL6 OSBPL7 OSTM1 OTUD4 P2RY2 PA2G4 PABIR1 PACRGL PACS2 PAK1 PAK2 PAK4 PALLD PALM PALM2AKAP2 PAN3 PANK2 PARD3 PARD3B PARN PARP4 PARVA PATL1 PAWR PAXX PBRM1 PBX2 PCBP2 PCDH1 PCDH7 PCLO PCM1 PCNP PCNX3 PCYT1A PDCD4 PDE4DIP PDGFD PDGFRA PDHA1 PDLIM1 PDLIM2 PDLIM4 PDLIM5 PDPK1 PDS5A PDS5B PDXDC1 PEA15 PEAK1 PER1 PEX1 PEX11G PEX19 PFKFB2 PGM2L1 PGM3 PGRMC1 PHACTR4 PHC3 PHF1 PHF10 PHF11 PHF12 PHF2 PHF8 PHIP PHKA2 PHKB PHLDA2 PHLDB1 PHLDB2 PHRF1 PI4K2A PI4KA PIAS1 PIERCE2 PIEZO1 PIGR PIKFYVE PITPNM3 PKM PKN1 PKN2 PKP1 PKP2 PKP3 PKP4 PLCB1 PLCH1 PLCH2 PLCL2 PLEC PLEKHA1 PLEKHA4 PLEKHA5 PLEKHA6 PLEKHA7 PLEKHG3 PLEKHG7 PLEKHO2 PLEKHS1 PLXNB2 PML PMM1 PNISR PNN PNPLA6 POC5 POF1B POGZ POLD3 POLR1D POLR2A POLR2B POLR2M POLRMT POM121 POU2F1 PPAN PPFIA1 PPFIA3 PPFIBP1 PPFIBP2 PPHLN1 PPIG PPIP5K1 PPIP5K2 PPL PPM1H PPP1CB PPP1R10 PPP1R12A PPP1R12C PPP1R13B PPP1R13L PPP1R37 PPP2CB PPP2R5A PPP2R5D PPP2R5E PPP4R2 PPP4R3A PRDM2 PRDX6 PRKAR1A PRKAR2A PRKCA PRKCH PRKD2 PRKRA PROSER2 PRP4K PRPF38A PRPF38B PRPF6 PRR12 PRRC2A PRRC2C PRRT3 PSEN1 PSEN2 PSIP1 PSMA3 PSMA5 PSMB10 PSMC1 PSMD1 PSMD2 PTBP1 PTBP3 PTDSS2 PTGER4 PTGFRN PTK2 PTMA PTMS PTPN13 PTPN14 PTPN21 PTPN3 PTPRU PTPRZ1 PUM1 PUM2 PURB PUS1 PWWP2A PXN PYGO2 PYM1 R3HDM1 R3HDM2 RAB11FIP1 RAB11FIP5 RAB12 RAB34 RAB36 RAB3IP RAB6A RAB8A RABEP1 RABGAP1 RABL6 RAD23B RAF1 RAI1 RAI14 RALBP1 RALGAPA1 RALGAPA2 RALGAPB RALGPS1 RALGPS2 RALY RANBP10 RANBP2 RANBP3 RAPGEF1 RAPGEF2 RAPGEF6 RASAL2 RASSF6 RAVER1 RB1 RB1CC1 RBBP6 RBBP8 RBL2 RBM10 RBM14 RBM15 RBM15B RBM25 RBM26 RBM33 RBM39 RBM6 RBM7 RBM8A RBMX RBMX2 RBMXL1 RCC1 REEP3 REEP4 REPS1 RER1 RERE RESF1 REST REV3L RFTN1 RFX5 RGS12 RGS14 RHBDD1 RHBDF1 RHBDF2 RHPN2 RIC8A RICTOR RIN1 RIN2 RIPK3 RITA1 RMDN3 RNF123 RNF169 RNF20 RNPEP RNPS1 RPGR RPL14 RPL24 RPL26 RPL29 RPL34 RPL4 RPLP2 RPRD1B RPRD2 RPS10 RPS28 RPS3 RPS3A RPS6 RPS6KA3 RPSA2 RPTOR RRAD RRAGC RRAS2 RRBP1 RREB1 RRP1B RSL1D1 RSPH1 RSPH3 RSPH4A RSRC2 RTCB RTN4 RUNX1 RYBP RYR3 S100A11 S100A16 S1PR5 SACK1B SACK1E SACK1G SACK1H SAFB SAMD1 SAMD15 SAMHD1 SART3 SASH1 SAXO2 SAXO6 SBF1 SBNO1 SCAF1 SCAF11 SCAF8 SCAMP2 SCAMP3 SCAP SCEL SCFD1 SCRIB SCYL2 SDE2 SEC16A SEC22B SEC31A SEC61B SEMA4B SEPHS1 SEPTIN7 SEPTIN9 SERINC5 SERPINB3 SET SETD1B SETD2 SF3B1 SFPQ SGPP1 SGTA SH2D3A SH2D4A SH3BP2 SH3BP4 SH3BP5L SH3D19 SH3GL1 SH3GL3 SH3KBP1 SH3PXD2A SHANK2 SHROOM2 SHROOM3 SHTN1 SIGIRR SIN3A SIPA1L1 SIPA1L2 SIPA1L3 SIRT1 SIRT2 SKIC2 SKP1 SLAIN2 SLC12A2 SLC12A6 SLC12A7 SLC12A9 SLC16A1 SLC16A7 SLC1A5 SLC20A2 SLC22A4 SLC26A11 SLC26A6 SLC2A2 SLC30A1 SLC34A2 SLC35F6 SLC38A1 SLC44A1 SLC45A4 SLC4A1AP SLC4A2 SLC4A4 SLC4A7 SLC6A14 SLC7A2 SLC7A5 SLC9A1 SLFN13 SLK SLTM SLU7 SLX4IP SMAD2 SMAP2 SMARCA1 SMARCA4 SMARCA5 SMARCC2 SMC3 SMCR8 SMG9 SMIM5 SMOC2 SMPD3 SNAP23 SNAPIN SND1 SNIP1 SNRNP70 SNTB1 SNTB2 SNX16 SNX17 SNX2 SNX29 SON SORBS2 SORBS3 SORT1 SOS1 SOWAHC SOX13 SOX15 SOX2 SOX5 SP140L SPAG1 SPAG17 SPAG6 SPAG8 SPAG9 SPAST SPATA18 SPATA20 SPATA6 SPATA6L SPATS2L SPECC1 SPECC1L SPEN SPG11 SPHK2 SPINDOC SPIRE1 SPRR1B SPRR2D SPTAN1 SPTBN1 SQSTM1 SRCAP SRCIN1 SREK1IP1 SRFBP1 SRGAP1 SRGAP3 SRPK2 SRRM1 SRRM2 SRRT SRSF1 SRSF10 SRSF11 SRSF2 SRSF3 SRSF4 SRSF5 SRSF6 SRSF7 SRSF8 SRSF9 SSB SSH1 SSH2 SSH3 SSRP1 STARD10 STARD3NL STIM1 STIM2 STK10 STK11 STK11IP STK25 STK3 STK32C STK39 STK4 STMN1 STMND1 STOM STOML2 STRIP1 STT3B STUB1 STX12 STX4 STX7 SUGP1 SUGP2 SUGT1 SUMO1 SUMO2 SUPT5H SURF6 SVIL SYAP1 SYMPK SYNE1 SYNGR2 SYNJ1 SYNPO SYNRG SYTL1 SYTL2 SYTL3 SZT2 TAB3 TACC2 TACSTD2 TAF12 TAF5L TAGLN2 TALDO1 TANC1 TANC2 TAOK1 TAOK3 TARS1 TASOR TBC1D1 TBC1D10B TBC1D15 TBC1D2 TBC1D22B TBC1D4 TBC1D5 TBC1D8 TBC1D9B TC2N TCEA1 TCEAL3 TCF20 TCOF1 TEKT2 TENM2 TEP1 TERF1 TERF2 TERF2IP TEX10 TEX2 TEX264 TFAP4 TFE3 TFEB TFPT TGM1 TGOLN2 THOC2 THRAP3 TIAM1 TIMM21 TJAP1 TJP1 TJP2 TJP3 TLE3 TLE4 TMBIM1 TMC4 TMC5 TMCC1 TMCC2 TMCC3 TMEM125 TMEM131 TMEM201 TMEM237 TMEM238 TMEM245 TMEM40 TMEM45A TMEM45B TMEM51 TMF1 TMPO TMUB1 TMX1 TMX2 TNIK TNRC18 TNS1 TNS2 TNS4 TOE1 TOM1L1 TOMM22 TOP2A TOP2B TOPORS TOR1AIP1 TP53BP1 TP53BP2 TP53I11 TP53RK TP63 TPD52L2 TPI1 TPPP TPR TPX2 TRA2A TRA2B TRAFD1 TRDN TREX1 TRIM2 TRIM24 TRIM28 TRIM29 TRIM3 TRIP10 TRIP11 TRIP12 TRMT1L TRPC6 TRPM7 TRRAP TSC1 TSC2 TSC22D4 TSG101 TSLIG2 TSSC4 TTC33 TTC39B TTC7A TUBA1B TUBB4B TVP23B TWF1 TXLNA TXLNG TXNRD3 U2AF2 UBA1 UBAP2L UBE2J1 UBE4B UBN2 UBR1 UBR4 UBR5 UBTF UBXN10 UCHL3 UCKL1 UFD1 UGDH UIMC1 ULK1 UNC13B UPK3BL1 USF1 USP24 USP31 USP36 USP39 USP42 USP5 USP6NL USP8 UTP11 UTP20 UTRN VAMP8 VAPB VASP VCL VCPIP1 VDAC1 VDAC2 VGLL4 VILL VIRMA VPS11 VPS13D VPS26A VPS51 VRK3 VWA3A VWA5A WAC WAPL WASHC2A WBP11 WBP1L WDFY3 WDR13 WDR20 WDR43 WDR44 WDR47 WDR59 WDR7 WDR77 WIPF3 WIPI2 WIZ WNK1 WNK2 WRNIP1 WTAP WWC3 WWP2 XBP1 XPR1 XRCC1 YAP1 YBX1 YBX3 YEATS2 YIF1B YLPM1 YRDC YTHDC1 YWHAG ZBBX ZBED4 ZBTB21 ZBTB33 ZBTB4 ZBTB44 ZBTB7A ZC2HC1A ZC3H11A ZC3H13 ZC3H14 ZC3H18 ZC3H3 ZC3H4 ZC3HAV1 ZC3HC1 ZCCHC8 ZDHHC20 ZDHHC5 ZFC3H1 ZFHX3 ZFP91 ZFYVE19 ZHX1 ZKSCAN1 ZMYM2 ZMYM4 ZMYND8 ZNF106 ZNF148 ZNF185 ZNF211 ZNF316 ZNF318 ZNF326 ZNF362 ZNF395 ZNF407 ZNF408 ZNF510 ZNF512B ZNF516 ZNF592 ZNF608 ZNF609 ZNF610 ZNF638 ZNF652 ZNF655 ZNF687 ZNF740 ZNF875 ZNRF2 ZRANB2 ZSCAN22 ZSWIM8 ZXDC ZYX
